Gene lists read by software from the paper's tables and supplementary files (Rummagene). Names were converted to human gene symbols, whatever the organism studied; row order is not kept.

Genes (320): ART1 COL11A1 ENPP5 EXTL2 RWDD3 PARPBP OPN5 WRN CD84 KIAA1549L METTL14 SLC44A3 CRY1 IL15RA CLPB ASAP1 DDR2 CD5L GBA1 USP6NL FBH1 WWC2 TLR3 FCHSD2 ARSJ NR2C1 ATP23 PDE5A SLC30A7 ITGA3 SEC61A2 EPAS1 PALMD RNF121 NDST3 BTG4 SBF2 SFMBT2 GALNT6 HSD17B7 ENPP6 BDNF DCAF6 CTTNBP2NL PRKCE PTBP2 SI PCDH10 KLKB1 STOX2 OR2W3 CCDC110 FAT1 METTL15 ALG14 ANKRD66 CENPE STK38L DPH5 PRELID2 TTC7A CCDC91 SH2D1B UNC13C ATP6V1E2 TMEM132B MCFD2 ADGRF4 PLA2G7 POLR2K RUNX2 EIF2B3 CYP4V2 MFNG SLC35B2 DCTD SPATA16 RHOQ DEPDC5 CYRIB PIWIL1 GALNT18 STIM1 ENPP4 TPRG1 STAB2 RCAN2 DCTN6 TRIM43 CYP7B1 TDRD6 PDLIM3 GALNT13 NUDT5 ZNF169 PPM1L ADGRF1 PPP2CB UBXN8 RGS4 PPP1R3B PFKFB3 SORBS2 NAALAD2 PRAME KCNB2 UBE2U SRBD1 GSR TAF3 DLG1 CASP3 LIN7A TMEM247 DPYD KCTD20 OR51L1 IL2RA RWDD4 CAMK1D UAP1 MRPS28 CFAP97 CSPP1 EMID1 DIAPH1 TMEM117 AGL IL1RAP USP53 SOCS5 ZC2HC1A UFSP2 CHORDC1 DNM1L OR51A7 PRRC1 SNX25 ACAD10 ANKRD37 LLPH DUSP4 FSHR CDC123 PTCHD4 NRXN3 SYNPO2 CLIC5 JAKMIP2 SH3GLB1 TENM3 SYDE2 PGR CDK4 MYO15A GBP5 GABRA6 HOMER1 PACS1 SLC9B1 EPCAM ITIH2 TNFRSF21 KCTD16 CSMD3 HS3ST5 COBL BMP6 CCSER1 EMSY RGS5 RTCA GATA3 PALLD CD2AP ATP5F1C PKP2 CPNE8 KIF18A TRAPPC11 SLC35A3 STK38 RAP1GDS1 LMNB1 DNAJC13 CYP39A1 FOXN2 CEP126 CRIPT ARRB1 MFHAS1 VWDE OR51T1 CDH10 NDUFAF2 PPP1R21 PKN2 MPC2 TNKS SLIT2 OR51F2 RBPMS SLC71A1 PLD1 IPO8 ITIH5 ITPR2 PIGF CCDC148 OR52N1 VAV3 PRIMPOL MYBPC1 CELF2 KCNK12 UHMK1 RBM17 PRKCQ HSP90AB1 TRPS1 NFKBIE MTNR1A SYT11 PAPPA2 ECHDC3 NUBPL MARCHF1 FAM151B SLC25A27 CRNN GTF2A1L EPHB3 MARCHF3 GBA3 MSH2 OR6C1 MALRD1 NUF2 PROSER2 F11 MBOAT4 RASGRF2 CENPU DMGDH CDC14A MSH6 CFAP96 SPON1 S1PR1 PURG RBM20 LEPROTL1 CLDN23 KIN GUCY1A2 HELT CCDC190 OLFM3 SPATA46 CDH19 XRCC4 TRMT13 C3orf70 GALNT10 RASSF8 TRIM77 FLG2 UPF2 SLC25A4 ZNF577 MEP1A SARAF CALM2 FAT3 SLC2A13 CCDC171 CD1A TMIGD3 PLPPR5 GAS2 TEX15 PDE6A BBS7 LAP3 ING2 SNX2 NUCB2 SIGLECL1 ACSL1 PRKG1 TUFT1 TMEM132C HP1BP3 ARFGEF1 ADGRF5 SGCD LRP2BP GTF2E2 SNX7 IRF2 MEF2A PLPPR4 LRRC39 FBXO11 SOX5 SYT10 GPR88 FAM149A CDKN2AIP LARGE1 CDH12 CDH9 SASS6 ATP1A2 DHTKD1 SUPT3H DBT MANBA ARHGAP26 SYT16
Column: 12711_2017_352_MOESM12_ESM.xlsx-Table_S11-Unnamed_12
Caption: QTL, reproduction (26 QTL), or meat and carcass traits (73 QTL) (see Additional file **12**)  Additional file 12: Table S11. QTL overlapping with identified deletion, duplication and CNV regions. In this table, we report validated variants co-localized with QTL regions and details for each QTL

Genes (949): RBPMS NEO1 SLC25A27 FAM185A EPB41L5 ARFIP1 EIF2B3 TRIM17 STT3B CCDC66 PCSK1 H2AC25 TCF19 NDST3 TTN C1orf198 PRIMPOL CALCRL SHOX KCTD16 OXCT1 PIK3C2G ARSJ CELF4 SLC25A32 ITGA6 SRSF11 PCDH7 MRPS28 SLC24A2 UHMK1 ARHGEF10 SLC2A9 KAT2B DNAJC13 NUF2 YWHAQ SLC25A13 SNX29 IL34 DLX5 AGMO FAT4 POLN LAP3 CBY3 PRKCQ CD2AP SLC25A4 ZNF577 USP53 NFKBIE ITGA3 CLEC9A ATRN KYAT1 CLIC5 GRM6 UBXN8 DIAPH1 IFNLR1 TMEM247 CDC14A STIM1 OR2W3 SLC24A3 USP6NL GCH1 NANP LAMA4 ADGRF1 BDNF TRAPPC11 OSGEPL1 ZNF169 KCNH8 SLC35A1 FLVCR2 PTCHD4 ASAP1 MTUS2 EMSY LDLRAD4 USP25 SLC71A1 MALRD1 SNX25 C8B FAM178B CANX ONECUT2 SLC17A3 HMSD MRAS OR51F2 EXOC4 ZEB1 CFDP1 RGS7 NCAPD2 RPA3 PLBD1 OR4K1 SEPTIN14 ADGRF5 ADAMTS2 AADAT AGTPBP1 CDH12 AKR1E2 KIN SOX5 LIN7A TRIM43 CD84 GATA3 HS3ST5 CELF1 PELI1 SPATA16 OR4K5 KLF6 TRIM77 DCT PCDH10 SACK1B DNAJC3 MYO15A NCKAP5 CFAP97 FAT1 CLEC6A NLRP13 OR6C1 OR4K15 ENOPH1 WWC2 CYLD SMYD3 ATP5F1C ODAD2 MARCHF4 DCAF13 TSHR NEK1 VWA3B INPP1 OR4S2 SASS6 PACSIN2 ESRRG DPYD ROS1 SERPINB10 ATP8B1 HSP90AB1 CBLN1 PRELID2 SYNE2 KLHDC7A TFEC DCTD ERC2 CRACR2B CASP3 ANAPC1 MAN1B1 CAPZA2 CNKSR3 EXOC3L4 STXBP5 PACRG BLNK ITFG1 RWDD4 PEPD MTNR1A EPAS1 EPHA6 TNS3 SYNPO2 WWP1 OXSM TNFRSF21 USP31 SV2B CYP4V2 PALM2AKAP2 KIF2B CRY1 RCAN2 IL15RA ARHGEF10L IPO8 EHBP1 DTNA FBLN2 CRLF2 TENT4B UBE2E2 BCAS4 PLEKHS1 TAFA1 HOMER1 RHOQ SCMH1 KLHL29 IL2RA AKAP19 SUPT3H FZD6 TACR1 CDH20 DBT LRRC7 PITRM1 CLHC1 TRAM2 UNC13C EFNA5 KIAA0825 CDH19 SH3GLB1 RARS2 BANP GTF2A1L PPP1R21 GALNT13 C6orf15 TMIGD3 CRNN BRD7 ARRB1 TM2D3 MEF2A FCHSD2 CLYBL OR4Q3 THRB POLQ SH2D4A DOCK3 KCTD20 AXDND1 RALYL UNC5D CD1A C1QTNF7 GNPAT PLA2G7 PDLIM3 FBLN5 AOX1 C8A RBM20 CYP7B1 CRB1 ATP1A2 POLR2K MCM6 BTG2 CTTNBP2NL UNC13B PRKAA2 SORBS2 ARL3 CDSN DPP10 PRKN ENPP4 ANKAR COL11A1 CMTM6 PTPRZ1 CH25H NKIRAS1 DGKQ ICAM2 GLCCI1 ERG CHST10 SNAP91 IGFBP7 FREM1 ITIH5 NEMP2 NEK11 BST1 PRSS54 GALNT18 CALM2 FRMD4A EPHB3 ARV1 GABRB3 LAMB3 PSMF1 SLC15A5 VWA8 PBX4 C9orf50 FOXN2 TRIM67 ENPP5 CHST9 NMS RHBDD1 SOCS5 UBE2U CCDC59 VPS13C SNAP23 LRFN5 WRN STK3 FGFRL1 CDKN2AIP THSD7B SLC4A4 UAP1 OIT3 OR5D14 WDR36 MACROD2 LLPH OR52N1 ATP2C2 CTHRC1 PTBP2 NR5A1 WDR70 LEPROTL1 GRXCR1 ASIC2 SIGLECL1 KLKB1 CDH10 GPR26 SDHAF3 ZNF454 LRBA ITGA9 PLCXD3 SUCLG1 GPD1L RPL36AL PRAME FYB2 FOLH1 HTATSF1 SCN1A TSBP1 OTUD7A CDYL2 PEBP4 ITGB6 DMGDH KIF16B CAST FAT3 TMEM17 ARID3B CPNE2 PGBD1 CCDC190 GALNTL6 C1R FSAF1 SNX7 CDH13 SGCD COBL MMP16 PRKG1 UFSP2 TTC7A PGR S1PR1 MCC ORMDL1 OR4N2 RIMS1 PKN2 NCOR2 SLC44A1 FGGY HP1BP3 CHORDC1 SH2D1B PHF20 COA1 TMEM237 MCU GALNT7 SLC26A1 TMX1 KLHL7 SLC25A21 CALN1 CLDN23 CSMD3 STARD4 SLC35A3 NUDT5 DCAF6 FSTL1 COPG2 BKGD SP4 GPR137C MFNG ICA1 LHX6 DEPDC5 DNAJC6 STK38 GRHL2 MYOF EXTL2 SEC61A2 NBAS GBA1 NRP2 RASSF8 GRIN2B ANKRD37 CTBP1 DOCK5 OLFM3 PCDH15 OR5AS1 LONP2 CFAP96 GSR OR4Q2 PKP2 JAKMIP2 OR5J2 EMID1 METTL14 FSHR KLHL1 CCDC171 SDCBP2 CDH18 MDGA2 TMC1 SRBD1 F11 HYAL4 SYT11 IDUA PSORS1C2 CSMD1 SLIT2 DGKB WDR75 ERCC6L2 FLG2 ECHDC3 GRIK2 LMNB1 CA10 SLC49A3 PACS1 CDK4 GPR158 KLHL33 GAS2 EGLN1 PPP1R16B FAM151B LRP2BP CHMP7 ADGRB3 CCSER1 SFMBT2 SYDE2 PDE10A HELT NEK10 BBS9 ZC3H6 IPMK RHOT1 GBA3 ABO CRIPT EXOC8 NKX6-2 KCNMA1 LYPLAL1 UNC45B ITIH2 N4BP1 DCTN6 TDRD6 MBOAT4 FOXP2 BABAM2 MFHAS1 RUNX2 PPEF2 SNTB1 TMEM132C DOCK8 TENM3 SLC7A5 MEP1A TEX15 FRMD6 DYNC1LI1 TRIM11 CRTAP ZFP2 CNEP1R1 CRACR2A WASF2 PLPPR5 ZNF551 UPF2 ULBP3 B2M MPC2 CCR4 PLCL1 NUCB2 CABLES1 ZNF354C HEATR3 ERCC6 DNAH5 RNF121 NOD2 CDH9 PPP2CB NDUFAF2 COL28A1 RTCA CAMK1D CNOT10 ATP2B2 PDE5A CEP126 NXN AOAH SYT10 SIAH1 DOCK1 ARFGEF1 IMMP2L ACSL1 ADAM12 DLG1 GLIPR1L1 LHFPL6 ZAP70 CMTM7 FAM149A KCNK12 UGGT2 TOP2B CSPP1 TULP3 CTNNA3 TARBP1 ZNF654 ATP9A NSFL1C TRPS1 CD4 PCGF3 OR51L1 FAM89A ADARB2 ZNF567 DNAH3 HNRNPH1 CCDC81 DMBT1 FHIT ASPNAT USH2A MKLN1 DPH5 AFG2A SMAP1 ING2 ALG14 TYR ZNF423 TOX3 STXBP6 GALK2 C16orf78 EPHA7 XRCC4 PIGR ADAM28 OPALIN PCSK6 MANBA PAPPA2 PFKP C1GALT1 ZNF609 PRMT2 BPIFB3 SUSD5 SGPP2 SERPINB5 PLCB1 RGS5 KIF18A FBXO11 USP24 NUBPL GPR88 CDKL2 AK4 PLD1 STAB2 RIOX2 ZC2HC1A MIOS FLNB NR2C1 PLXNA4 EPM2A SORCS1 DCSTAMP PALLD ITPR2 IGSF21 CYP39A1 SLC9A9 CCDC148 MARK4 POC5 OR51T1 CAMK4 LAMA5 TRMT13 ENKUR LRRC39 GRM7 GUCY1A2 CFAP20DC SCAF4 SPATA46 RGS18 TNKS SPON2 OTX1 ABCA13 GALNT10 CSGALNACT1 NKD1 ARSG OPRM1 TBCA MCFD2 SLC39A11 KIAA1549L BMP6 SLIT3 MIPOL1 DNM1L MBNL2 ANK3 RPL7 NRXN3 OR51A7 PROM1 PFKFB3 SPATA6 PPP1R3B STOX2 PURG LRRC49 TMEM117 PGCKA1 RBMS1 PAX7 SNRPN GALNT6 PARPBP H2BC17 RAET1G PRKCE FECH PYROXD2 ITCH COLQ SPRTN PDE6A IVNS1ABP HIBCH PROSER2 KCNT2 MRTFB TNFRSF10D ABCC11 SLC44A3 CDK6 KIF14 MYO1D CYP19A1 TINAG RHOBTB2 NYAP2 INPP4B DCDC2 ADCY7 RNASEL GLB1 PKHD1 PID1 CMTM2 GYG1 UNC79 KHDRBS2 SPON1 VPS26C MYBPC1 TDRD3 CNTNAP5 PTPRG MAP4K5 SGPL1 TAC1 C5 FAM114A1 SLC40A1 ADGB EPHA3 HEG1 GTF2E2 THEMIS SLC10A7 ASCC3 SLC35B2 METTL15 MFSD6 SCFD2 RWDD3 BRINP3 OR4N5 ANKRD66 C1RL RNF213 EML6 SNX2 ATP2C1 BTG4 RASGRF2 RGS6 COMMD1 YIPF7 ELMO1 ZFP28 SCFD1 DTD1 PKIB CD24 STRN RBMS3 BMPER EPCAM MPP7 FBH1 PIGG NAALAD2 PRRC1 OR4L1 ART3 OSBPL10 BBS7 BCL2L14 TMEM132B ADGRF4 ENPP6 GBP5 TTLL1 ANXA3 ITGAD ACTL8 SND1 DYNC1I1 RGS4 PTPRD ITGBL1 PIGF CFAP263 SNPH RALGPS2 RPS6KA2 TRIM71 LHFPL3 CENPU TLR3 PMS1 KIAA1217 ADAMTS12 SALL1 HSD17B7 RUFY1 DAB1 ATP6V1E2 ARHGEF28 MC3R OR4K14 MTR ACSL3 CCDC91 RPS6 CENPE CUBN KIF5C CPNE8 SLITRK5 BCKDHB DHTKD1 VAV3 STK17A TRPC4 CA5A DUSP4 PIWIL1 GML NT5DC2 PLPPR4 EVL DLX6 CLPB IRF2 TAF3 MROH9 SNX20 NR1D2 IL1RAP ATAD2B DTX4 GPC5 LYPD6B NGLY1 DNM3 HHIPL2 LAMA2 PPP1R3A GAK CHL1 RAP1GDS1 CYRIB SLC35F3 EPHX1 SLC35F6 SI CLEC16A WBP1L ATP23 LONRF2 FBXL2 SBF2 EML1 ACAD10 KCNB2 C3orf70 RASA1 C18orf63 MSH2 MSH6 RARB DYM DOK6 DIP2A MARCHF1 DDC MAP4K3 FER CD5L MARCHF3 TTC13 ADCY2 SPAG16 CYTIP SLC2A13 SARAF TUFT1 LCLAT1 KLHL14 MYO16 NCAM2 RNF220 STEAP4 SLC9B1 MSTN GPM6A ARHGAP26 SLC30A7 HIPK4 CCHCR1 FANK1 KALRN RNF187 CMTM8 TXLNB STK38L NEB NAA30 VWDE ASNS CELF2 WWOX GABRA6 MRPS25 ASNSD1 TMEM175 NETO2 PALMD SUCLG2 GPAT2 USP32 LARGE1 PPM1L SPINK4 PDE6B DOCK2 CTNND2 AGL NXPH1 ART1 CFAP77 NDUFA10 CFAP61 OPN5 KLB TPRG1 RBM17 MKX S100B SYT16 CCDC110 HECW1 PHKB TMC3 CDC123 DDR2 MED27
Column: 12711_2017_352_MOESM11_ESM.xlsx-Table_S10-Unnamed_7
Caption: Analysis of the gene content of deletion-only, duplication-only, and CNV regions revealed that **11**  Additional file 11: Table S10. Genes overlapping with identified deletion, duplication and CNV regions. In this table, we report genes that overlap entirely or partially with validated variants

Paper: PMC5655909
